Paper: PMC11060741
Source: Rummagene, which extracts columns of genes from supplementary tables. Genes are given as human symbols even where the study used another organism, and not in the table's order.

Column: jci-134-169470-s080.xlsx-Table_3-Supplemental_Table_3_Gene_expression_analysis_of_MRC5_cells_treated_with_TC32_EVs_vs_mock
Genes (224): ABCG1, ADAMTS8, ADSS1, AK9, ANKRD26, ANKRD33B, ANKRD36B, ANKRD36C, ANLN, APOL6, ARHGAP4, ASPM, ATAD2B, ATAD5, ATN1, BAIAP2L2, BBC3, BDP1, BGN, BLM, BMP4, BRCA1, BRD10, BUB1, C18orf54, C21orf58, C5AR1, CACNA1H, CASP8AP2, CAVIN4, CCDC125, CCDC88A, CCDC88B, CCNB1, CCP110, CDC20, CDCA2, CDCA3, CDKN2C, CDT1, CEBPZOS, CENPE, CENPH, CENPK, CENPM, CEP55, CGAS, CIP2A, CIT, CKAP2, CKAP2L, CLDN23, CLGN, CLYBL, CMTM1, CNTRL, COL6A1, COL6A2, COL7A1, COL9A2, COL9A3, CORO1A, CPAP, CST6, CXCL1, CXCL8, DDIT4, DEK, DEPP1, DIO2, EGR1, EIF4EBP1, ELN, ERG, FAAH, FAM110A, FAM227A, FBXL19, FBXO48, FOS, FOXP2, FXYD1, GAL, GARNL3, GATA6, GDF5, GINS1, GOLGB1, GTSE1, H2AX, HLX, HMMR, HOOK3, HSF4, ICA1, IGFBP2, IL32, IRF7, ITGA7, KCNG1, KDM6B, KHK, KIF11, KIF14, KIF18B, KIF20B, KIF21B, KIF4B, KMT5C, LAMA4, LMNB1, LRFN1, LTBP2, MAGT1, MAMSTR, MAP7D1, MCM2, MED18, MEIS3, MEOX1, MIS18A, MKI67, MNS1, MPHOSPH8, MYBL2, NCAPG, NDC80, NEK2, NHERF1, NIBAN1, NIM1K, NINL, NUCB1, ODF2L, OLFM2, PALM, PANX2, PAX3, PCDH10, PGGHG, PKDCC, PKMYT1, PLAAT4, PLCB2, PLEKHA4, PLEKHN1, PLK1, POSTN, PPIG, PPIH, PPP2R2B, PRLR, PRR11, PRX, PSRC1, PTGDS, PYGM, RAB11FIP4, RECQL4, ROGDI, RPL22L1, RPL34, RPL39, RPL7L1, RUMY2, RUMY4, RUNDC3A, SAMD9, SAPCD2, SDHAF4, SEMA3E, SERPINA3, SERPING1, SEZ6L2, SKA1, SKA3, SLC6A16, SLC7A8, SLITRK6, SMC2, SMC4, SORCS2, SPC24, SPDL1, SPOCK1, SPON2, SPTBN4, STEEP1, SURF6, TAC3, TACC3, TACR1, TACR2, TBX18, TCEAL2, TEDC1, TESMIN, TINAGL1, TMPO, TMT1A, TNC, TNFAIP6, TNFRSF14, TOP2A, TPX2, TSGA10IP, TXNIP, TYROBP, UACA, UNC13D, UPF3B, VWA1, WDR62, WNT2, XRCC2, ZFP37, ZNF334, ZNF391, ZNF431, ZNF69, ZNF724, ZNF829, ZNF891, ZSCAN23

Column: jci-134-169470-s080.xlsx-Table_4-Unnamed_13
Genes (52): ANLN, ASPM, ATAD5, BBC3, BLM, BRCA1, BUB1, CCDC88A, CCDC88B, CCNB1, CDC20, CDCA2, CDCA3, CDT1, CENPE, CENPH, CENPK, CENPM, CEP55, CIT, CNTRL, CPAP, H2AX, HOOK3, IRF7, KDM6B, KIF11, KIF14, KIF18B, KIF20B, KIF21B, KIF4B, KMT5C, MCM2, MIS18A, NCAPG, NDC80, NEK2, PKMYT1, PLK1, PSRC1, RECQL4, SKA1, SKA3, SMC2, SMC4, SPC24, SPDL1, TACC3, TOP2A, TPX2, XRCC2

Column: jci-134-169470-s080.xlsx-Table_4-Unnamed_18
Genes (18): ASPM, CCDC88B, CDCA2, CENPA, EP300, FOXP3, H4C1, HOOK2, KIF18B, KIF21B, KMT5C, NDEL1, RAD51, RAD9A, RUVBL1, SP1, UBC, ZW10

Column: jci-134-169470-s080.xlsx-Table_4-Unnamed_23
Genes (45): ANLN, ATAD5, BBC3, BLM, BRCA1, BUB1, CCDC88A, CCNB1, CDC20, CDCA3, CDT1, CENPE, CENPH, CENPK, CENPM, CEP55, CIT, CNTRL, CPAP, H2AX, HOOK3, IRF7, KDM6B, KIF11, KIF14, KIF4B, MCM2, MIS18A, NCAPG, NDC80, NEK2, PKMYT1, PLK1, PSRC1, RECQL4, SKA1, SKA3, SMC2, SMC4, SPC24, SPDL1, TACC3, TOP2A, TPX2, XRCC2
